Paper: PMC6151582
Gene lists read by software from the paper's tables and supplementary files (Rummagene). Names were converted to human gene symbols, whatever the organism studied; row order is not kept.

Column: molecules-22-01663.nxml--13
Caption: 6.28 ppm correlates with the carbon at 125.3 ppm that was assigned to C11 (**Table 19**)  1H and 13C peak assignments of the (9-cis, 11-trans) 18:2 CLA isomer in CDCl3 (solution conditions the same as in Figure 16)C1C2C3C4C5C6C7C8C9C10C11C12C13C14C15C16C17C18
Genes (11): C2 C3 C12orf57 C7 BBS9 C4A PLAC8 C5 SUPT20H C9 C6
